Paper: PMC11109217 (part 2 of 2)
Gene lists read by software from the paper's tables and supplementary files (Rummagene). Names were converted to human gene symbols, whatever the organism studied; row order is not kept.

Column: 41420_2024_2017_MOESM3_ESM.xlsx-Fig_4H_RP_genes-Tag_dentsity_of_TBP_ChIP-seq_signal_for_RP_genes_in_Fig_4H
Genes (78): RPL10, RPL10A, RPL11, RPL12, RPL13, RPL13A, RPL14, RPL15, RPL17, RPL18, RPL18A, RPL19, RPL21, RPL22, RPL23, RPL23A, RPL24, RPL26, RPL27, RPL27A, RPL28, RPL29, RPL3, RPL30, RPL31, RPL32, RPL34, RPL35, RPL35A, RPL36, RPL36A, RPL36A-HNRNPH2, RPL37, RPL37A, RPL38, RPL39, RPL4, RPL41, RPL5, RPL6, RPL7, RPL7A, RPL8, RPL9, RPLP0, RPLP1, RPLP2, RPS10, RPS10-NUDT3, RPS11, RPS12, RPS13, RPS14, RPS15, RPS15A, RPS16, RPS18, RPS19, RPS2, RPS20, RPS21, RPS23, RPS24, RPS25, RPS26, RPS27, RPS27A, RPS28, RPS29, RPS3, RPS3A, RPS4X, RPS5, RPS6, RPS7, RPS8, RPS9, RPSA

Column: 41420_2024_2017_MOESM3_ESM.xlsx-Fig_5A_Down-regulated-Down-regulated_genes_upon_TAF2_knockdown_in_HCT116
Genes (1446): A1CF, A2M, AADAC, AAK1, ABAT, ABCA1, ABCA10, ABCA12, ABCA4, ABCA5, ABCA6, ABCC3, ABCD1, ABCG1, ABLIM3, ABRACL, ACADSB, ACAP1, ACBD4, ACBD7, ACCS, ACE, ACOT11, ACP3, ACP7, ACSL4, ACSL6, ACSM1, ACTN2, ACTRT3, ACVR1C, ACVRL1, ADAM21, ADAM32, ADAMTS10, ADAMTS15, ADAMTS17, ADAMTS2, ADCY4, ADD3, ADGRA2, ADGRB2, ADGRF1, ADGRG1, ADGRG5, ADGRV1, ADRA1B, ADTRP, AFAP1L2, AGFG2, AGTPBP1, AKAP5, AKT3, ALDH1A2, ALDH1A3, ALDH1L2, ALDH2, ALDH5A1, ALOX15, ALOX5, ALPK2, ALPL, AMIGO2, AMN, AMOTL2, ANAPC11, ANK1, ANK3, ANKDD1B, ANKRD22, ANKRD24, ANO1, ANO4, ANO9, ANTXR1, ANXA10, AOC1, AP1M2, AP1S3, APBA1, APBB3, APOBEC3B, APOBEC3G, APOD, APOL6, APOLD1, AREG, ARHGAP18, ARHGAP24, ARHGAP40, ARHGEF25, ARL14, ARL15, ARL17B, ARL4C, ARL5A, ARMC12, ARMH1, ARMH4, ARSA, ART5, ASAP1, ASAP2, ASB9, ASF1B, ASGR1, ATAD3C, ATF6B, ATG9B, ATOH8, ATP12A, ATP13A3, ATP1B3, ATP2C2, ATP6V0A4, ATP6V0E1, ATP6V1C2, ATP8A1, ATP8B4, ATRNL1, AVIL, AZGP1, B3GALT5, B3GNT3, B4GALT6, BARX2, BAZ2B, BCAM, BCL11B, BCL2, BCL2L15, BCOR, BDH2, BDKRB2, BEAN1, BEST1, BEST4, BFSP1, BICDL2, BLK, BLZF1, BMF, BMP6, BMP7, BORCS7, BRME1, BST2, BTBD16, BTBD19, BTBD9, BTC, BTN1A1, C1QTNF1, C1R, C1RL, C1S, C1orf210, C1orf226, C1orf53, C1orf54, C20orf204, C2CD4C, C2CD5, C2orf15, C3, C3orf49, C5, C5AR1, C6orf132, CA12, CAB39, CACNA1A, CACNA1C, CACNA1D, CACNA1G, CACNA1I, CACNA1S, CACNB4, CADM4, CALCB, CALCR, CALHM3, CALHM5, CALML6, CALU, CAMK1D, CAMK4, CAPN13, CAPS, CAPS2, CARNS1, CASP10, CATSPER1, CCBE1, CCDC110, CCDC136, CCDC148, CCDC160, CCDC171, CCDC18, CCDC184, CCDC34, CCDC69, CCDC74A, CCDC74B, CCDC80, CCDC88B, CCDC9B, CCK, CCND3, CCNE2, CCNG1, CCNI2, CCNJL, CCPG1, CD164L2, CD19, CD300A, CD46, CD70, CD79B, CD82, CDC20B, CDC42EP1, CDC42EP5, CDH1, CDH15, CDH3, CDH4, CDKL2, CDRT4, CEMIP, CEP126, CEP19, CFAP221, CFAP36, CFAP54, CFAP57, CFAP74, CFAP91, CFAP95, CFI, CGB2, CGGBP1, CGN, CGNL1, CGRRF1, CHAC1, CHI3L2, CHMP3, CHRD, CHRNA9, CHST1, CHST6, CHURC1, CIBAR2, CIMAP3, CLCN3, CLCN4, CLCNKA, CLCNKB, CLDN18, CLDN3, CLDN4, CLDN7, CLGN, CLIC5, CLOCK, CLUL1, CMPK2, CMTM6, CNOT7, CNTN1, CNTNAP1, CNTNAP2, CNTNAP3, COBLL1, COCH, COL11A2, COL15A1, COL16A1, COL21A1, COL24A1, COL26A1, COL4A4, COL6A3, COL9A2, COL9A3, COMMD6, COMMD8, COQ7, CORO6, COX5B, COXFA4L2, CPE, CPM, CPQ, CPXM1, CRABP2, CRACDL, CRB3, CREB3L1, CREB5, CREG1, CRELD1, CRISPLD2, CRLF1, CSF1R, CSF2RA, CSMD2, CSRNP3, CST6, CSTA, CTHRC1, CTSH, CUBN, CUEDC1, CXXC4, CYB5D2, CYP11A1, CYP1B1, CYP2C8, CYP2F1, CYP2U1, CYP39A1, CYP46A1, CYP4F12, CYP4F2, CYP4V2, CYRIA, CYTH4, DAPP1, DBNL, DCBLD2, DCLK2, DCUN1D3, DDO, DENND1C, DENND2D, DENR, DEPDC1, DEPDC4, DEPP1, DES, DGAT2, DHDH, DHRS3, DISC1, DKK3, DLG4, DLL4, DLX4, DMAC2L, DMAP1, DMBT1, DMRT1, DMXL1, DNAAF1, DNAAF4, DNAH1, DNAH12, DNAH2, DNAJB11, DNAJC12, DNAJC18, DNAJC22, DNAJC28, DNAJC5G, DNALI1, DOC2A, DOP1A, DPP4, DPY19L4, DRAXIN, DRC12, DRD1, DTWD2, DUOX2, DUOXA1, DUSP6, DYDC2, DYNC1I1, DYNC2H1, DYNLT3, DYNLT4, DYSF, EBF2, EBF3, EBI3, ECHDC2, EEF1E1, EEIG1, EFCC1, EFEMP2, EFHB, EFHD1, EGF, EGR2, EIF1AX, ELAPOR1, ELF3, ELMOD1, EMB, EMILIN2, EML5, ENC1, ENO3, ENPP1, ENPP2, ENPP3, ENPP4, ENTPD4, ENTREP1, EPB41L1, EPCAM, EPHA1, EPHB6, EPHX4, EPN3, EPS8L1, EPS8L3, ERAP1, ERICH2, ERMAP, ERV3-1, ESRP1, ESRRA, ETV6, ETV7, EXPH5, EXTL1, F10, F5, FAAH, FAIM, FAM111A, FAM111B, FAM117B, FAM131B, FAM133B, FAM167A, FAM180A, FAM221A, FAM43A, FAM47E, FAR2, FBLIM1, FBLN1, FBLN5, FBN3, FBXL13, FBXO4, FBXO8, FCGRT, FER1L6, FES, FEZ1, FGD4, FGF21, FGFR2, FHAD1, FHL1, FICD, FILIP1, FLT3, FLVCR2, FMN1, FMNL3, FMO1, FN1, FNDC1, FOLR1, FOXN4, FPR1, FRAT1, FRK, FRMD3, FRMD4B, FRMPD2, FRMPD3, FRY, FSD1, FSIP1, FST, FUCA1, FUT1, FUT3, FXYD3, FXYD6, FZD2, G3BP2, GAB3, GAL3ST1, GALNT3, GALNT5, GALNT7, GAS7, GASK1A, GBP2, GBX1, GCNT3, GCOM1, GDF15, GDF9, GDI2, GDPGP1, GFY, GGT7, GJC3, GK, GLI2, GLRX, GLRX5, GLT8D2, GLYCTK, GNAL, GNG13, GOLM2, GOLT1A, GPC3, GPCPD1, GPLD1, GPM6B, GPR137C, GPR143, GPR160, GPR162, GPR20, GPR37, GPR39, GPR55, GPR87, GPRC5C, GPRIN2, GPRIN3, GPSM3, GPT2, GPX8, GRAMD1C, GRHL1, GRHL2, GRHL3, GRIK4, GRIK5, GRIN2A, GRIP2, GRP, GSDME, GSTA1, GSTA2, GSTA4, GSTM2, GTF3C6, HAP1, HBG2, HCFC1R1, HCFC2, HCLS1, HCN4, HEATR5A, HECTD2, HEMK1, HEPH, HEPHL1, HERC6, HESX1, HEXIM2, HEY1, HFE, HFM1, HID1, HIGD1A, HLA-A, HLA-B, HLA-C, HLA-DMA, HLA-DPA1, HLA-DPB1, HLA-DRA, HLA-DRB1, HMCN1, HMSD, HOGA1, HOOK1, HOOK2, HOXA10, HOXA2, HOXA3, HOXA4, HOXA5, HOXA6, HOXC10, HOXD10, HPCAL4, HPSE, HR, HSD11B1L, HSD17B12, HSD17B14, HSD17B6, HSF2BP, HSH2D, HVCN1, IBA57, IDH1, IDH3G, IFITM1, IFITM2, IFT70A, IFT80, IGDCC4, IGF2BP1, IGFN1, IGSF3, IGSF9, IKBKE, IKZF2, IL11, IL11RA, IL15, IL18, IL18R1, IL1A, IL1R2, IL1RAP, IL1RN, IL21R, IL31RA, ILDR1, ILDR2, INAFM1, INAVA, ING3, INHBB, INHBE, IRAG1, IRF2BPL, ITGA1, ITGA11, ITGA2B, ITGA7, ITGA9, ITGAX, ITGB3, ITGB5, ITGB6, ITGB7, ITGB8, ITK, ITM2C, IZUMO1, JDP2, JUP, KALRN, KAT5, KBTBD11, KCNA7, KCND3, KCNG3, KCNIP4, KCNJ10, KCNJ5, KCNK1, KCNK13, KCNK3, KCNN3, KCNQ1, KCNQ3, KCP, KEL, KIAA0040, KIAA0825, KIF12, KIF26B, KIF3A, KIF3B, KIF5A, KIF5C, KIRREL2, KLHDC7A, KLHL32, KLHL41, KLK1, KLK10, KLK11, KLK13, KLK5, KLK6, KLRC2, KPNA5, KRT222, KRT23, KRT80, LAIR1, LAMA3, LAMA5, LAMB1, LAMC2, LAMC3, LAMP2, LAMP3, LAPTM4A, LAT2, LBH, LCK, LCLAT1, LCN2, LCOR, LDHD, LDLRAD1, LEMD1, LGALS2, LGI3, LGI4, LGR4, LHX2, LHX4, LIMCH1, LIMD2, LIN28A, LIPG, LMBRD1, LMCD1, LMNB1, LMO2, LNX1, LONRF1, LONRF2, LOXL3, LOXL4, LPAR5, LPP, LRAT, LRATD2, LRG1, LRIT3, LRP1, LRP12, LRRC32, LRRCC1, LRRN2, LSR, LTBP2, LTBP3, LYNX1, LYPD6, LYPD6B, LYRM2, LZTS1, MACC1, MAGI2, MAL2, MALT1, MAMDC2, MAML2, MAN1C1, MAN2A1, MAP2, MAP3K12, MAP4K1, MAPK15, MB, MBNL1, MBNL2, MBNL3, MC1R, MCAM, MCFD2, MCOLN3, MDH1B, ME3, MED21, MEF2C, MEGF6, MERTK, METTL25, MFNG, MFSD1, MFSD11, MGAT4A, MGST2, MILR1, MIMS2, MINDY2, MINPP1, MISP, MKX, MLXIPL, MMAB, MMP13, MMP19, MNMIP1, MNS1, MORN3, MOSPD1, MOXD1, MPZ, MRAP2, MRC2, MRO, MROH7, MRPL54, MS4A15, MSH3, MSLN, MSRB1, MT1E, MT1F, MT1X, MT2A, MTHFD2, MTMR11, MUC1, MUC13, MUC19, MXRA8, MYBL1, MYH15, MYH7B, MYL9, MYLK, MYO15B, MYO5C, MYO7A, MYOM3, MYRIP, N4BP2, N4BP2L1, NAE1, NAGA, NAT2, NCALD, NCAM1, NCF4, NCKAP1L, NCMAP, NDNF, NDRG2, NEBL, NECAB2, NEK5, NEURL1, NFAT5, NFATC2, NFATC4, NFE2, NFIB, NGEF, NGFR, NHEJ1, NKX2-1, NKX3-2, NLGN1, NLRP1, NLRP11, NLRP12, NLRP4, NLRP5, NLRP9, NOG, NOS1AP, NOSTRIN, NOTUM, NOVA2, NOX5, NPHS1, NPR3, NPTXR, NRG2, NRG4, NRL, NRP2, NRSN2, NRXN2, NT5E, NTF4, NTN1, NTNG2, NTRK1, NUAK1, NUCB2, NUDT15, NUF2, NXPE3, NXT2, NYAP1, NYNRIN, OBSCN, ODAD4, ODF2L, OLAH, OLFML2A, OLFML2B, OLFML3, OPRL1, ORAI2, ORMDL3, OVOL1, OXTR, P2RX7, P2RY6, P3H2, PABIR2, PABPC1L, PACSIN1, PADI2, PADI3, PAGR1, PAH, PAIP1, PAK5, PALM3, PANX1, PAPPA2, PAQR6, PARP11, PBK, PBLD, PCDH19, PCDHAC1, PCDHAC2, PDCD10, PDE11A, PDE2A, PDE3A, PDE4C, PDE4D, PDE5A, PDGFB, PDGFRL, PDIA3, PDIK1L, PDK4, PDZD2, PDZD7, PDZD8, PELI2, PEX11B, PGAP3, PGGHG, PGRMC1, PHF19, PHOSPHO1, PHYHIP, PIK3C2A, PIK3R5, PIP5KL1, PJVK, PKD1L2, PKD2, PKIB, PLA2G7, PLA2R1, PLAAT3, PLAC1, PLAC8, PLAG1, PLAT, PLB1, PLEKHA6, PLEKHA7, PLEKHB1, PLEKHD1, PLEKHG2, PLIN4, PLIN5, PLLP, PLOD2, PLP1, PLPPR4, PLSCR1, PLSCR4, PLTP, PLXDC1, PLXNA2, PMEPA1, PNMA2, PNPLA8, POF1B, POGLUT1, POLN, PON3, POPDC1, POU2F3, PPFIA4, PPM1N, PPP1R14C, PPP1R1B, PPP2R3C, PPP4R3B, PPP4R4, PRAM1, PRDM11, PRDM7, PRDM8, PRF1, PRKACB, PRKAR2B, PRKCG, PRODH, PROM2, PROS1, PROX2, PRPH, PRR15L, PRRG2, PRRT2, PRSS16, PRSS22, PRSS23, PRSS35, PRSS51, PRUNE2, PRXL2A, PSAT1, PSD2, PTAFR, PTBP2, PTCHD4, PTGER2, PTGS1, PTGS2, PTPN7, PTPRCAP, PTPRE, PTPRZ1, PTRHD1, PTS, PURB, PYCR3, PYGO1, PYROXD2, QPRT, RAB10, RAB15, RAB17, RAB19, RAB27B, RAB40B, RAD51D, RAET1E, RALGPS1, RAMP1, RAPGEF6, RASEF, RASGRF1, RASGRP3, RASSF2, RASSF4, RASSF5, RASSF6, RBM24, RBM3, RBM47, RCAN2, RCN2, REEP2, RET, RETREG1, RFTN2, RGL1, RGPD3, RGS4, RGS9, RHBG, RHEB, RHOV, RHPN1, RIMKLB, RMDN2, RND2, RNF152, RNF157, RNF38, RNFT1, RPL30, RPL39, RPS6KA2, RSPH1, RSPO1, RSPO4, RTF1, RUBCNL, RUFY4, RUMY2, RUMY3, RUNX1, RUNX2, RYR1, S100A14, S100A5, S100P, SALL4, SAMD14, SAMTOR, SARDH, SAT1, SATB2, SAXO2, SCARA3, SCARA5, SCN2A, SCN4A, SCN4B, SCN9A, SCNN1A, SCNN1B, SCOC, SCUBE1, SDR16C5, SDR42E2, SELENOP, SELL, SEMA3B, SEMA3D, SERPINA1, SERPINA5, SERPINF1, SERPINF2, SERPING1, SERTAD4, SFT2D1, SGMS2, SGPP2, SH2D4B, SH3BP4, SH3GL3, SH3PXD2A, SH3TC1, SH3TC2, SH3YL1, SHANK1, SHC3, SHC4, SHF, SHH, SHISA4, SHLD1, SHOC1, SINHCAF, SIX1, SIX2, SIX3, SKAP2, SKIC8, SKIDA1, SKIL, SLAMF7, SLC10A5, SLC15A1, SLC16A13, SLC16A2, SLC16A5, SLC16A6, SLC16A8, SLC17A7, SLC1A2, SLC1A4, SLC22A15, SLC25A10, SLC25A36, SLC25A45, SLC25A48, SLC28A2, SLC2A3, SLC30A1, SLC40A1, SLC41A2, SLC44A1, SLC44A3, SLC49A3, SLC4A3, SLC4A4, SLC4A8, SLC4A9, SLC5A1, SLC60A1, SLC66A3, SLC6A4, SLC7A11, SLC7A2, SLC7A8, SLC9A1, SLC9A2, SLC9A9, SLCO2A1, SLFN5, SLIT2, SLPI, SMAD6, SMAD7, SMCHD1, SMPD3, SMPDL3B, SMPX, SNCG, SNTB1, SNX12, SNX16, SNX2, SOCS4, SOCS5, SORCS2, SORL1, SORT1, SOWAHA, SOWAHB, SPAG1, SPAG4, SPATA1, SPATA20, SPATA31H1, SPATA46, SPATA6L, SPATA9, SPEF2, SPG21, SPINK2, SPNS2, SPNS3, SPOCK1, SPPL2A, SPRED3, SPTB, SPTBN5, SPTSSB, SPX, SRCIN1, SRGN, SRPX2, SRSF8, SSBP2, SSC4D, ST14, ST6GALNAC3, ST6GALNAC5, STAG3, STAMBPL1, STAU2, STING1, STK32A, STON1, STOX1, STRA6, STYK1, SUCNR1, SUCO, SULF2, SULT1A1, SULT1A2, SULT1C2, SUN3, SUSD1, SUSD4, SYNE1, SYNE3, SYNM, SYNPO2, SYT11, SYT12, SYT13, SYT17, SYTL5, TAC3, TACSTD2, TAF2, TAF7L, TAFA3, TAGLN2, TARBP1, TAS2R14, TBC1D10C, TBC1D19, TBC1D32, TBL1XR1, TBX21, TCEA3, TCN1, TCN2, TDRD12, TDRD6, TECTA, TENT5C, TESK2, TEX11, TEX36, TEX9, TGM2, THBS1, TIAM1, TIE1, TIMP2, TINAGL1, TJP3, TLCD4, TLL1, TLL2, TLR1, TLR5, TM4SF18, TMC1, TMC4, TMC6, TMC8, TMEM125, TMEM139, TMEM144, TMEM154, TMEM170B, TMEM178A, TMEM184A, TMEM221, TMEM260, TMEM266, TMEM37, TMEM40, TMEM45A, TMEM53, TMEM59L, TMEM67, TMEM87B, TMEM92, TMEM98, TMIE, TMPRSS4, TMSB15B, TMT1A, TNFRSF18, TNFRSF19, TNFRSF1B, TNFSF15, TNNC1, TNS1, TNS4, TOGARAM1, TPD52, TRAPPC6A, TRDMT1, TRIAP1, TRIM2, TRIM29, TRIM38, TRIM66, TRIOBP, TRNP1, TRPC3, TRPM6, TRPM8, TRPV2, TRPV6, TSC22D3, TSHZ2, TSPAN1, TSPAN10, TSPAN15, TSPAN19, TSPAN2, TSPAN7, TSPAN8, TTC22, TTC28, TTC31, TTC39B, TTLL6, TTLL7, TTN, TTPA, TWF1, TXNDC16, TYRP1, UACA, UBXN8, UCP2, UHMK1, ULBP1, UNC13D, UPK1A, USH1G, USP11, USP16, UTS2, VAMP5, VANGL2, VCF1, VEPH1, VGLL3, VIPR1, VMAC, VTCN1, VWA5A, VWF, WFDC10B, WNT11, WNT3, WNT5B, WNT7A, WTIP, XDH, XK, XKRX, YAF2, YEATS4, YIPF1, YIPF2, YIPF4, YPEL4, ZBBX, ZBED5, ZBED8, ZBTB18, ZBTB37, ZBTB8B, ZCCHC12, ZDHHC13, ZDHHC20, ZFAND2A, ZFAND3, ZFHX2, ZFYVE28, ZHX1, ZMAT1, ZMYND11, ZMYND15, ZNF107, ZNF114, ZNF117, ZNF214, ZNF33A, ZNF33B, ZNF365, ZNF423, ZNF467, ZNF493, ZNF518A, ZNF648, ZNF678, ZNF703, ZNF714, ZNF747, ZNF774, ZNF780B, ZNF827, ZNF860, ZNRF2, ZPLD1, ZSWIM3

Column: 41420_2024_2017_MOESM3_ESM.xlsx-Fig_5A_Up-regulated-Up-regulated_genes_upon_TAF2_knockdown_in_HCT116
Genes (730): AAR2, ABCB7, ABHD12B, ABHD4, ABTB3, ACCSL, ACTA2, ADH6, ADISSP, ADRA2C, ADRM1, AFG3L2, AFMID, AGPAT4, AGPAT5, AHNAK, AHSA1, AK4, AK5, AKAP12, AKR1C1, AKR1C2, AKT1S1, ALAS1, ALDH18A1, ALDH1B1, ALG3, ALKBH1, AMER1, ANGPT2, ANKLE1, ANKRD13B, ANKRD33B, ANKRD52, ANXA1, AOAH, AOC2, AOC3, AP1M1, AP3B2, APOL2, ARHGAP22, ARHGDIA, ARHGEF4, ARID3A, ARID3B, ASPNAT, ATAD3A, ATAT1, ATG12, ATP5PD, B3GALNT2, BAK1, BAMBI, BCL2L12, BCL2L13, BCL7A, BCORL1, BIRC3, BMP2, BMP4, BSN, BTG2, C11orf24, C11orf68, C14orf132, C1orf174, C1orf198, C3orf52, C6orf136, C6orf141, C9orf152, CABP1, CAMK2D, CAPN15, CARMIL2, CASS4, CASTOR1, CBX6, CCDC112, CCDC86, CCT5, CCT7, CD200, CD79A, CD83, CD96, CDC20, CDC25B, CDC34, CDCA5, CDHR3, CDKN1A, CDO1, CDR2L, CELF1, CEP250, CHCHD10, CHCHD4, CHD7, CHRNA3, CKB, CLK3, CLPTM1, CLUH, CMTM3, CNKSR3, CNOT12, COG1, CORO1C, COX10, CPA4, CPLX1, CPTP, CRTC2, CRTC3, CRY2, CRYZ, CSF1, CSNK1E, CSRP2, CSTB, CUTC, CXCL1, CXCL2, CXCL3, CXCL8, CYB5R3, CYP1A1, CYP27B1, CYP4F22, DAP, DBNDD1, DCAKD, DCP1B, DDN, DDX27, DDX31, DDX3Y, DERA, DGUOK, DHRS2, DISP2, DMAC2, DNAJB5, DNTT, DOCK4, DOT1L, DPF1, DPF2, DPH2, DPP9, DPYSL4, DRAP1, DUS2, DUSP1, DUSP10, DUSP16, DUSP2, DUSP3, DUSP4, DUSP5, DUSP8, DYNLRB1, ECE2, ECI2, ECSIT, EEF2KMT, EEFSEC, EHD1, EHD2, EID3, EIF1AD, EIF2B3, EIF2B4, EIF3B, EIF4E2, ELOA, EMP1, ENTR1, EPHX1, ERAL1, ERF, ETS1, FABP5, FAM209B, FAM222B, FAM53B, FAM78A, FAM89B, FASN, FBL, FBRSL1, FBXL12, FBXL16, FBXO10, FBXO32, FBXO6, FEM1C, FGFBP1, FHOD1, FKBP14, FKBP4, FLG, FNDC8, FNIP2, FOSL1, FOXK1, FOXO3, FOXP4, FSCN1, FSTL3, FTL, FTO, GAB2, GABRD, GADD45A, GAL, GALE, GAPDH, GAREM1, GARIN2, GAS2L1, GAS6, GATB, GCLC, GCLM, GCM1, GCNA, GDF5, GEMIN4, GLA, GLIS3, GLUD1, GLUD2, GNE, GNL2, GOLGA3, GOLGA7B, GPATCH4, GPI, GPKOW, GPR153, GPR157, GPR3, GPRC5D, GPRIN1, GRAMD1A, GRAMD1B, GRAMD2A, GREB1L, GRIN2D, GRINA, GRK2, GRPEL1, GSR, GTPBP1, H1-2, H2AC11, H2AX, H2BC11, H2BC12, H2BC15, H2BC5, H3C10, HCN2, HCN3, HECW2, HES4, HIC2, HIP1R, HIPK2, HLX, HMGCS1, HMOX1, HNRNPAB, HRH2, HRNR, HS1BP3, HS3ST1, HSD17B10, HSF1, HSPA8, HTATIP2, ID3, IFFO2, IFI27, IFRD2, IGFBP3, IGFBP6, IGFL2, IGHMBP2, IL12RB2, IL15RA, IL32, IL6R, IL7R, IMMP2L, IMPDH1, INHBA, INSIG1, INTS10, INTS12, IRAK2, IRAK3, IRGQ, IRS2, IVL, JADE3, JAG1, JARID2, JMJD6, JPT1, JUN, JUND, KARS1, KATNAL1, KCNC1, KCNJ14, KDM2A, KDM4D, KDM6B, KHDRBS3, KLF16, KLF6, KLHDC3, KLHL12, KLHL21, KLHL24, KRI1, KRT13, KRT5, KRT6A, KRT6B, KRT75, KRTAP2-3, KRTAP4-7, KSR2, LAGE3, LAS1L, LETM1, LHFPL6, LIX1L, LRFN1, LRIG3, LRRC3, LVRN, LY6E, LYAR, MAFG, MAGEB1, MAGEE1, MAML1, MANEAL, MAP1S, MAP2K3, MAP2K4, MAP2K7, MAP3K6, MAPKAP1, MAPKAPK3, MAPRE2, MARVELD1, MAST1, MAST2, MAST3, MCF2, MDN1, MEF2D, MFSD2B, MGAT4B, MGST1, MIEF1, MIER2, MKNK2, MLKL, MMP1, MMP3, MORN4, MRM3, MRPL16, MRPL2, MRPL37, MRPL50, MRPL9, MRPS5, MSN, MT-CO2, MT-CYB, MT-ND1, MT-ND2, MT-ND4, MTA1, MTSS2, MYBPH, MYC, MYCT1, NADK, NALF2, NANS, NAPSA, NAV3, NBPF20, NCOR2, NCS1, NDUFA7, NDUFAF1, NDUFAF2, NDUFS6, NECAP1, NECTIN1, NEIL2, NEK3, NELFA, NELFB, NELFCD, NF2, NFKBIA, NHERF2, NIT2, NKIRAS2, NLE1, NLN, NLRP14, NOAZFP, NOCT, NOLC1, NOP16, NOP2, NOPCHAP1, NQO1, NR1H2, NR2E3, NR6A1, NRARP, NRCAM, NUDT19, NUMBL, NUP188, NUP37, NUP93, OCIAD2, OR51I1, OSGIN1, P2RX5, P3H1, PAAF1, PAK4, PARP2, PCBP1, PDCD2L, PDCD5, PDGFA, PEA15, PES1, PEX14, PFKP, PHF14, PHF7, PI15, PIAS4, PIERCE1, PIM2, PIM3, PIP5K1C, PIR, PITPNC1, PITRM1, PLA2G4C, PLCB3, PLCD3, PLCH1, PLCXD2, PLEKHM1, PLIN2, PLK2, PMP22, PNRC2, POLDIP2, POLG, POLR1C, POLR1G, POLR2A, POLR3D, POLR3G, POM121, POM121C, POMZP3, PPARGC1B, PPM1F, PPME1, PPP2R1B, PPP2R5D, PPP3CC, PPRC1, PQBP1, PRDM10, PRDX1, PRELID2, PRKAR1B, PRR14, PRRG3, PSD3, PSMA5, PSMB2, PSMC5, PSMD11, PSPN, PTPN21, PTTG1, PUS7, PWP2, PYGL, RAB39A, RAB3D, RABEPK, RAD21L1, RANBP3, RAVER1, RBM19, RBM38, RCSD1, RELA, RELL1, REPIN1, RESF1, REXO1, RGS16, RHEBL1, RIPOR1, RNF10, RNF122, RNF135, RNF166, RNF182, RNF19B, RNF26, RNF4, ROMO1, RP9, RPAP1, RPIA, RPL28, RPLP1, RPTN, RPUSD3, RRM2, RSAD2, RTN2, RTN4IP1, RTN4RL1, S100A11, S100A6, SAFB, SAR1A, SBK1, SBNO2, SCG2, SCRIB, SEC13, SEC14L2, SEMA4B, SEMA4C, SERPINB2, SERPINB9, SERPINE1, SF3A1, SF3A2, SF3A3, SF3B3, SFN, SH3GL1, SH3PXD2B, SH3RF2, SHANK3, SHISA5, SIK1, SLC16A3, SLC16A9, SLC25A22, SLC29A1, SLC2A4RG, SLC31A2, SLC35A4, SLC36A1, SLC48A1, SLC5A6, SLC68A1, SLC6A17, SLC6A6, SLCO4A1, SMARCD1, SMCO2, SMTN, SMYD5, SNAI2, SNAPC5, SNRPF, SNX29, SNX30, SOCS1, SOD1, SOD2, SORD, SOX30, SOX4, SOX8, SP9, SPACA9, SPC24, SPINDOC, SPR, SQOR, SQSTM1, SRF, SRM, ST3GAL1, ST3GAL3, STC1, STK40, STRN4, STS, SYBU, SYP, SYT7, SYTL3, TAF3, TAF5, TANGO6, TATDN2, TBC1D13, TBC1D16, TBC1D30, TBC1D4, TBCCD1, TCOF1, TEAD4, TET3, TFAP2E, TFAP4, TFPI, THAP4, THSD7A, TIMM21, TIPARP, TKT, TLCD1, TM4SF19, TMEM131L, TMEM145, TMEM158, TMEM171, TMEM201, TMEM52, TNFAIP3, TOB2, TOLLIP, TOX2, TPK1, TPPP, TRIB1, TRIM16, TRIM65, TRIML2, TSR1, TTC27, TTF2, TTLL4, TUBA1B, TUBA1C, TUBB2A, TUBB4A, TUBB4B, TXN, TXNRD1, TYW3, UBAP2, UBQLN4, UCK2, UIMC1, ULBP3, ULK1, ULK3, UNKL, USP10, UTP11, UTP20, VCAN, VEGFB, VEGFD, VGF, VIM, VRK3, WASF2, WDR53, WDR62, WDR74, WIPF3, WNT9A, WSB2, YOD1, YWHAH, ZBTB34, ZBTB47, ZC3HC1, ZCCHC7, ZDHHC18, ZDHHC8, ZEB1, ZFP36, ZFP36L2, ZFP42, ZHX2, ZNF124, ZNF30, ZNF343, ZNF480, ZNF485, ZNF488, ZNF584, ZNF586, ZNF616, ZNF710, ZNF783, ZNF805, ZNF823, ZNF84, ZPR1, ZSWIM4, ZYX

Column: 41420_2024_2017_MOESM3_ESM.xlsx-Fig_5D_TAF2_direct_genes-Direct_target_genes_of_TAF2_in_HCT116
Genes (35): ARL5A, ATP1B3, ATP8A1, CCNG1, CDC42EP1, CDH1, CLDN7, COX5B, DCBLD2, ELF3, GDF15, GDI2, GLYCTK, HEATR5A, HEXIM2, HSD17B12, IBA57, IRF2BPL, MALT1, MT1E, MTHFD2, NFAT5, PLSCR1, PYCR3, RAB10, RAB17, RPL30, RPL39, S100A14, SINHCAF, SLFN5, TMEM260, TRDMT1, ZBED5, ZNF518A
